Paper: PMC4941121
Source: Rummagene, which extracts columns of genes from supplementary tables. Genes are given as human symbols even where the study used another organism, and not in the table's order.

Column: ncomms12092-s11.xlsx-Sheet1-Unnamed_18
Caption: Supplementary Data 10Cis-eQTL analysis for prioritized CAD variants and genes
Genes (32): ADAR, ATP8B2, AXL, BMP1, CCAR2, CCDC97, CDKN2B, CHRNB2, CSRP1, DCUN1D5, DMTN, GRIK5, GSK3A, IL6R, IPO9, ITPKC, LMOD1, NAV1, NUP210L, PDGFD, PEBP4, PHYHIP, POLR3D, PPP3CC, RPL4, S100A16, S100A6, SLC27A3, SYT2, TNFRSF10B, TNFRSF10D, XPO7

Column: ncomms12092-s10.xlsx-Sheet1-Supplementary_Data_9_DEseq2_analysis_of_control_vs_PDGF-BB_stimulated_HCASMC
Caption: Supplementary Data 9DEseq2 analysis of control vs. PDGF-BB stimulated HCASMC
Genes (68): ADH1B, ARC, ATF3, AURKA, BTG2, C11orf96, CBARP, CDKN1C, CSRNP1, CXCL2, CYP1B1, DCBLD2, DEPTOR, DUSP1, DUSP2, DUSP5, EGR1, EGR3, F3, FMO2, FOS, FOSB, GABBR2, GAS1, GEM, HEY1, IFIT1, IL1A, IL24, IRF1, JUNB, KCND2, KLF2, MAFB, NFKBIA, NFKBIZ, NKX3-1, NR4A1, NR4A2, NR4A3, OLR1, PER1, PIM3, PPP1R14C, RASD1, RASL11A, RBKS, REL, RGS16, RHOB, RIPOR3, RRAD, SIK1, SLC2A12, SLC40A1, SOCS3, SOST, TMEM88, TNFAIP2, TNFAIP3, TNIP3, TNS4, TRAF1, TRIB1, VCAM1, XIRP1, ZFP36, ZNF331

Column: ncomms12092-s10.xlsx-Sheet1-Unnamed_1
Caption: Supplementary Data 9DEseq2 analysis of control vs. PDGF-BB stimulated HCASMC
Genes (66): ADH1C, ARC, ATF3, AURKA, BTG2, CDKN1C, CSRNP1, CXCL2, CYP1B1, DCBLD2, DEPTOR, DUSP1, DUSP2, DUSP5, EGR1, EGR3, F3, FMO2, FOS, FOSB, GABBR2, GAS1, GEM, HEY1, IFIT1, IL1A, IL24, IRF1, JUNB, KCND2, KLF2, MAFB, NFKBIA, NFKBIZ, NKX3-1, NR4A1, NR4A2, NR4A3, OLR1, PER1, PIM3, PPP1R14C, RASD1, RASL11A, RBKS, REL, RGS16, RHOB, RIPOR3, RRAD, SIK1, SLC2A12, SLC40A1, SOCS3, SOST, TMEM88, TNFAIP2, TNFAIP3, TNIP3, TNS4, TRAF1, TRIB1, VCAM1, XIRP1, ZFP36, ZNF331

Column: ncomms12092-s12.xlsx-Sheet1-Unnamed_4; ncomms12092-s13.xlsx-Sheet3-Supplementary_Data_12_Summary_of_published_eQTL_results_for_candidate_causal_CAD_variants
Caption: Supplementary Data 11Summary of top candidate causal CAD variants and predicted functional annotations
Genes (5): BMP1, IL6R, LMOD1, PDGFD, SMAD3

Column: ncomms12092-s15.xlsx-Sheet1-Supplementary_Data_14_Ingenuity_Upstream_Regulator_Analysis_of_CARDIoGRAMplusC4D_loci
Caption: Supplementary Data 14Ingenuity Upstream Regulator Analysis of CARDIoGRAMplusC4D loci
Genes (19): AGT, AMH, BMP2, CCL2, CCN2, CCN5, CRH, HDGF, HGF, IFNG, IL6, LEP, MSTN, PDGFB, TGFB1, TGFB2, TNF, TSLP, VEGFA

Column: ncomms12092-s9.xlsx-Sheet1-Unnamed_15
Caption: Supplementary Data 8HaploReg annotation of prioritized CAD variants overlapping regulatory features from ENCODE and Roadmap Epigenomics datasets
Genes (31): AKAP13, ANXA11, BMP1, CCDC97, CFTR, CLPTM1, COL4A2, FAM241A, FURIN, HHIPL2, IL6R, KIF14, LMOD1, MAP3K7CL, MORF4L1, NME7, PPP2R3A, RND3, SERPINH1, SIK3, SKI, SMAD3, SMG6, STN1, TRIP4, TRPC4AP, UBE2Z, WBP1L, WDR12, ZNF507, ZNF609

Column: ncomms12092-s13.xlsx-Sheet3-Unnamed_7
Caption: Supplementary Data 12Summary of published eQTL results for candidate causal CAD variants
Genes (15): AQP10, BCKDHA, BMP1, CCDC97, HNRNPUL1, IL6R, IPO9, LMOD1, PDGFD, RNPEP, SHISA4, SMAD3, TDRD10, TGFB1, UBAP2L

Column: ncomms12092-s7.xlsx-Sheet1-Unnamed_12
Caption: Supplementary Data 6Gene annotation of CAD variants overlapping enhancer and TF binding regions of open chromatin in HCASMC and coronary arteries ex vivo
Genes (40): AKAP13, ATP5MC1, ATXN2, BLZF1, BMP1, CALCRL, CCDC97, CDKN2B, CFTR, CLPTM1, EDNRA, FAM241A, FURIN, HHIPL2, IL6R, KIF14, LMOD1, MAP3K7CL, MORF4L1, MSL2, NBEAL1, NOA1, PECAM1, PLAC9, PPP2R3A, RND3, SERPINH1, SHISA4, SIK3, SKI, SMAD3, SMG6, STN1, TENT5A, TRIB1, TRPC4AP, UBE2Z, WBP1L, ZNF507, ZNF609

Column: ncomms12092-s3.xlsx-Sheet1-Supplementary_Data_2_Functional_association_network_FAN_of_highly_connected_intermediate_genes_using_protein-protein_interaction_databases
Caption: Supplementary Data 2Functional association network (FAN) of highly connected intermediate genes using protein-protein interaction databases
Genes (38): ACTB, ATXN1, BRCA2, CDK4, CREBBP, CTBP1, CTNNB1, DAB2, EP300, FLNA, GLI3, HDAC1, HDAC2, JUN, KAT2B, KAT5, LPL, MAPK1, MYC, PABPC1, PML, PPP2R1A, PRDM16, PTPN6, RB1, RBL1, SIN3A, SKIL, SMAD1, SMAD2, SMAD4, SMAD5, SNW1, SRC, TGM2, UBC, XRCC6, ZEB1
